Paper: PMC13558771
Gene lists read by software from the paper's tables and supplementary files (Rummagene). Names were converted to human gene symbols, whatever the organism studied; row order is not kept.

Column: 41467_2026_76778_MOESM5_ESM.xlsx-dif_sites_Td-CBE_VEGFA2-C_position; 41467_2026_76778_MOESM5_ESM.xlsx-dif_sites_CBE_VEGFA2-C_position; 41467_2026_76778_MOESM5_ESM.xlsx-CBE_VEGFA2-C_position
Genes (8): C4A, C5, C7, C3, C6, C9, C2, C12orf57
